Paper: PMC12805017
Source: Rummagene, which extracts columns of genes from supplementary tables. Genes are given as human symbols even where the study used another organism, and not in the table's order.

Column: mmc1.pdf-2-Gene
Genes (19): ASXL1, BRCC3, CBL, CREBBP, DNMT3A, GNAS, GNB1, IDH2, JAK2, KRAS, NRAS, PPM1D, PTPN11, RAD21, SF3B1, SRSF2, TET2, TP53, U2AF1
